Gene lists read by software from the paper's tables and supplementary files (Rummagene). Names were converted to human gene symbols, whatever the organism studied; row order is not kept.

Genes (5): ABCA12 ALOXE3 CYP4F22 LIPN UCN
Column: 12870_2025_Article_7076.nxml-Table_2-Traits; 12870_2025_7076_MOESM2_ESM.xlsx-Table_S3-Unnamed_4; 12870_2025_7076_MOESM2_ESM.xlsx-Table_S5-Unnamed_1

Paper: PMC12309118
